Paper: PMC5642640
Gene lists read by software from the paper's tables and supplementary files (Rummagene). Names were converted to human gene symbols, whatever the organism studied; row order is not kept.

Column: oncotarget-08-71342.nxml--Gene
Caption: reported in PCa, 80 sites (9%) were observed in two or more patients (Table **3**)  Recurrent somatic mtDNA mutations reported for prostate cancer (n = 80 nucleotide positions)ND3D-LoopND4COX3tRNA-ArgND1ND5CYTBtRNA-ThrRNR1RNR2ND2tRNA-AlaNC5COX1COX2ATP6ND4LtRNA-Leu2ND6
Genes (13): MT-ATP6, MT-CO1, MT-CO2, MT-CO3, MT-CYB, MT-ND1, MT-ND2, MT-ND3, MT-ND4, MT-ND4L, MT-ND5, MT-ND6, NR4A2
